Paper: PMC12663926 (part 7 of 8)
Gene lists read by software from the paper's tables and supplementary files (Rummagene). Names were converted to human gene symbols, whatever the organism studied; row order is not kept.

Column: NIHMS2135134-supplement-supplemental_dataset_1.xlsx-Dataset_S1-Unnamed_16
Genes (479): ABAT, ABCA1, ACOX2, ACP3, ADA, ADAMTS1, ADAMTS10, ADAMTS2, ADAMTS3, ADAMTS4, ADRA2A, AEBP1, AGT, AKAP12, AKR1C1, ALDH1A3, ALPL, ANGPT1, ANK1, ANKRD1, ANKRD2, ANPEP, ANXA3, AOC1, AOPEP, APBA2, APOL1, APOL6, AQP3, ARHGAP15, ARHGEF37, ASB13, ASTL, ATAD3C, ATP1B1, ATP2A3, ATXN1, BATF2, BBOX1, BCAN, BCAS1, BCL2, BCL3, BCO2, BFSP1, BGN, BMPER, BMPR1B, BRINP1, BTG2, C1RL, C1S, C1orf116, C2CD4A, C3, C4A, C4B, C4BPA, CA13, CABP7, CALCR, CAPN13, CAPN5, CASP1, CATSPERB, CBLN3, CCDC85A, CCL28, CCM2L, CCN5, CD109, CD248, CD38, CD44, CDC42EP3, CDH10, CDH6, CDYL2, CEACAM1, CEACAM6, CEBPD, CHI3L1, CHRD, CHSY3, CIITA, CIROZ, CKMT2, CLCNKA, CLDN8, CLGN, CLU, CNTN3, CNTNAP3, COL1A2, COL27A1, COL3A1, COL6A2, COL6A3, COL9A2, CORO2A, CP, CREB3L1, CRH, CRYAB, CSF3R, CTHRC1, CXCR4, CYP1B1, CYP27A1, CYP2B6, DCC, DCN, DDR2, DENND3, DEPP1, DIO1, DIRAS1, DKK3, DLG2, DLL1, DLX3, DNAH5, DNAJC5B, DTX3L, EGLN3, EMILIN1, ENOX1, EPB41L3, EPB41L4A, EPHA10, EPHA6, EPHA8, EPHB6, EPS8L3, ERFL, ERRFI1, ETV1, ETV5, ETV7, F12, F2RL2, F7, FAIM2, FAM171B, FAM184B, FAP, FBLN1, FBLN5, FBN1, FBP1, FGA, FGB, FGF2, FGFBP2, FGG, FHL2, FIBCD1, FLRT3, FLT1, FN1, FOSB, FOXJ1, FOXL1, FRY, FYB2, GABRQ, GALNT5, GALNT6, GARIN1A, GATA4, GBP2, GCNT1, GDPD1, GJA1, GJA5, GLIPR1, GLYATL1, GNMT, GPER1, GPR132, GPR37L1, GPR68, GREM1, GREM2, GRHL3, GRIK4, GSDMC, H2AC13, HAS2, HDAC4, HELB, HEPHL1, HMCN2, HMGCLL1, HMGCS2, HPGD, HS3ST3B1, HS6ST3, HSD11B2, ICAM1, ICAM5, ID1, ID3, IFI35, IFITM1, IFITM2, IFITM3, IGFBP5, IL13RA1, IL15, IL16, IL17REL, INHBE, INSYN1, IRF1, ISG20, ITGA4, ITGAL, ITGB6, JAK1, JUNB, KCNB1, KCNE4, KCNJ11, KCNK3, KCNK5, KCNMA1, KCNQ2, KIF12, KLF8, KLK8, KMO, KNDC1, KRT13, KRT15, KRT16, KRT23, KRT4, KRT86, KRTAP3-1, L3MBTL3, LAT2, LBH, LBP, LDLRAD4, LGALS12, LHFPL6, LINGO1, LOXL1, LPAR6, LRG1, LRP2, LSMEM2, LTBP2, LY6E, MAP2, MAP6D1, MCAM, MECOM, MEX3B, MMP1, MMP2, MRC2, MTHFS, MUC5B, MUCL1, MVP, MYRIP, MYT1, NABP1, NAMPT, NCKAP5, NDRG1, NEDD9, NID1, NKAIN1, NLRC5, NMNAT2, NNMT, NOSTRIN, NOX5, NPR1, NR5A2, NRG4, NRGN, NTN4, OLR1, OPRD1, OSMR, OTOR, P3H2, PALM3, PAMR1, PAPSS2, PCDH19, PCDH7, PCDHB12, PCP4, PDE1C, PDE4B, PDE5A, PDGFRB, PFN2, PGGHG, PHACTR1, PHLDB2, PLAAT4, PLAC8, PLCL1, PLEKHG4B, PLEKHS1, PLK3, PLLP, PLPP4, PLPPR3, PLSCR4, PLXDC2, PMEPA1, PNRC1, POF1B, PPP1R1A, PPP1R1B, PPP1R3C, PRDM1, PREX1, PROM1, PRR16, PRR5L, PRRX1, PRTN3, PSMB8, PSMB9, PTGES, PYGL, RAB27A, RAB31, RANBP3L, RBP4, RCAN1, RDH16, RECK, RGL1, RGS16, RGS4, RIMS4, RNF122, RNF222, RNF223, ROM1, S100A9, S100P, SACK1A, SASH1, SATB1, SCGB3A1, SCIN, SCN1B, SCUBE2, SDC2, SDCBP2, SEC14L2, SECTM1, SEMA3G, SEMA5A, SERPINA11, SERPINA3, SERPINE1, SERPING1, SERPINI1, SFRP1, SFTPA2, SGK1, SH3TC2, SHISA2, SHISA9, SHROOM1, SLC16A2, SLC2A10, SLC34A2, SLC35F6, SLC47A1, SLC4A8, SLC5A1, SLC6A14, SLC6A3, SLC7A2, SLITRK6, SLPI, SMPD3, SNAI1, SOCS2, SOCS3, SOD3, SOWAHB, SPATC1, SPINK4, SPINK5, SPOCK1, SPRED1, SPTBN5, SRARP, SRGAP3, SSTR2, ST3GAL1, ST3GAL5, ST6GAL1, ST8SIA1, ST8SIA6, STAT5A, STEAP4, STOM, SULF1, SUSD2, SYBU, SYCP3, SYN1, SYNPO2, SYT11, SYT12, SYTL2, TBC1D2, TBC1D8, TBX2, TC2N, TENM3, TFF1, TGFB1I1, TGFB2, THBS2, THPO, TIMP1, TINAGL1, TLR6, TM4SF1, TMC5, TMEM121, TMEM139, TMEM158, TMEM270, TMEM278, TMEM45B, TMEM52B, TMTC2, TNC, TNFRSF11B, TNFRSF18, TNFSF10, TNFSF14, TNNC1, TP63, TPRG1, TRIM17, TRIM9, TRPM8, TRPV2, TSHZ3, TSKU, TSPOAP1, TUBB2B, UBASH3B, UBE2L6, UNC13A, UNC5C, UPK3B, VGLL1, VTCN1, VWA5A, WNT5A, WT1, XAGE2, XKR7, XYLT1, ZBTB16, ZEB1, ZEB2, ZIC5, ZNF365, ZNF488, ZNF750

Column: NIHMS2135134-supplement-supplemental_dataset_1.xlsx-Dataset_S1-Unnamed_18
Genes (1608): ABCA1, ABCA3, ABCA8, ABCC3, ABI3BP, ABTB3, ACKR4, ACO1, ACP3, ACP5, ACSL5, ACSS1, ACTA2, ACTC1, ACTN2, ACTR3B, ADA, ADAM19, ADAM8, ADAMTS1, ADAMTS10, ADAMTS12, ADAMTS14, ADAMTS15, ADAMTS2, ADAMTS4, ADAMTS8, ADAMTSL1, ADAMTSL2, ADAP1, ADAR, ADCY7, ADGRD1, ADGRF1, ADGRF5, ADGRG1, ADM2, ADRB2, AFAP1L2, AGRN, AHR, AIRE, AK4, AKR1B1, AKR1B10, AKR1C1, ALDH1A1, ALDH1L2, ALDH2, ALDOC, ALK, ALPK2, ALPK3, ALPL, AMH, AMOT, AMPD3, ANGPT1, ANGPT2, ANGPTL1, ANGPTL2, ANGPTL4, ANGPTL6, ANK1, ANKRD1, ANKRD13A, ANKRD18B, ANKRD35, ANKRD36, ANLN, ANOS1, ANXA3, AOX1, AP1M2, APBB1IP, APCDD1, APOBEC3B, APOBEC3F, APOBEC3G, APOE, APOL1, APOL2, APOL3, APOL6, AREG, ARFGEF3, ARHGAP11A, ARHGAP22, ARHGAP24, ARHGAP26, ARHGAP27, ARHGAP32, ARHGAP33, ARHGAP40, ARHGAP42, ARHGEF16, ARHGEF26, ARHGEF39, ARID5A, ARL5B, ARPC1A, ARRDC2, ASB1, ASIC3, ASPHD2, ASPM, ASPN, ATF3, ATP2A3, ATP2B4, ATP6V0E2, ATP7B, ATP8B1, ATPSCKMT, ATXN1, AURKA, AVIL, AXIN2, AZIN2, B2M, B3GALT1, B3GNT5, B4GALT5, BAALC, BACH2, BAMBI, BATF2, BBC3, BCL2L11, BCL2L2-PABPN1, BCL7A, BDKRB2, BEND4, BEND6, BEX1, BEX2, BEX4, BGN, BHLHE40, BICD1, BIRC5, BLM, BLZF1, BMAL1, BMAL2, BMF, BMP1, BMP2, BMP8A, BOC, BPGM, BRI3BP, BST2, BTN3A1, BTN3A2, BTN3A3, BUB1, BUB1B, C11orf96, C12orf56, C1QTNF1, C1QTNF2, C1QTNF6, C1R, C1S, C1orf21, C2, C21orf91, C2CD2, C3, C3orf80, C5, C8orf34, C8orf88, CA9, CACNA1H, CACNA2D3, CACNG7, CADPS, CALB2, CALHM5, CAMK1D, CAMKK1, CAND2, CAPN3, CASP7, CASS4, CASTOR2, CBLB, CBS, CBX5, CCBE1, CCDC102B, CCDC117, CCDC120, CCDC141, CCDC152, CCDC154, CCDC171, CCDC18, CCDC194, CCDC68, CCDC85B, CCDC85C, CCL2, CCL26, CCL28, CCL5, CCN2, CCN4, CCNB1, CCNB2, CCND2, CCNJL, CCNO, CCR1, CCRL2, CD14, CD163L1, CD226, CD276, CD40, CD44, CD58, CD7, CD74, CD82, CDA, CDC20, CDC25C, CDCA2, CDCA3, CDCA7, CDCA8, CDH24, CDH4, CDK15, CDK18, CDKN2B, CDKN3, CDON, CDX1, CEACAM1, CEBPB, CELF2, CELSR1, CELSR3, CEND1, CENPA, CENPE, CENPF, CENPH, CENPI, CENPM, CENPW, CEP55, CERK, CFAP263, CFAP44, CFB, CFH, CFLAR, CH25H, CHAC1, CHAF1B, CHDH, CHI3L1, CHI3L2, CHN1, CHRD, CHRNA1, CHST15, CHSY1, CHTF18, CIMAP1B, CIROP, CIT, CKAP2, CKAP2L, CKMT2, CLDN1, CLDN11, CLDN7, CLEC3B, CLGN, CLMB, CMKLR2, CMPK2, CNKSR3, CNN1, CNNM2, CNRIP1, CNTNAP3, COL11A2, COL14A1, COL15A1, COL17A1, COL18A1, COL1A1, COL1A2, COL3A1, COL4A1, COL4A2, COL5A1, COL5A2, COL5A3, COL6A1, COL6A2, COL6A3, COL7A1, COL8A2, COLEC10, COQ2, CORIN, CORO2A, CORO2B, COTL1, COXFA4L2, CPE, CPNE7, CPQ, CPZ, CRACD, CRACR2B, CREB3L1, CREBRF, CRISPLD2, CRYL1, CSF2, CSF2RA, CSRNP1, CST1, CST4, CST7, CTHRC1, CTNNAL1, CTRB1, CTRB2, CTSS, CXCL1, CXCL10, CXCL11, CXCL12, CXCL16, CXCL2, CXCL3, CXCL5, CXCL6, CXCL8, CXCR4, CYGB, CYP26B1, CYSTM1, CYTH3, DAB2IP, DACT1, DBNDD1, DCLK1, DDIT3, DDIT4, DDIT4L, DDR1, DDX60, DDX60L, DEPDC1, DERA, DHFR, DHRS11, DHRS3, DHX58, DIAPH3, DIO2, DIPK1B, DISC1, DISP2, DISP3, DLGAP5, DLL1, DLL4, DMBT1, DMC1, DMKN, DNAH2, DNAJB9, DNAJC6, DNASE2, DOCK9, DOK3, DOK5, DPF3, DPH6, DPP4, DPY19L2, DRAP1, DRAXIN, DSEL, DSG2, DSP, DTNB, DTX3L, DTX4, DTYMK, DUSP16, DUSP2, DUSP4, DUSP8, DYRK2, DYSF, E2F2, E2F8, EBF4, EBI3, EDN1, EDNRA, EDNRB, EEPD1, EFNB3, EGFL7, EGR2, EHF, EIF2AK2, ELF1, ELFN1, ELN, ELOVL7, EME1, EMP2, ENPP1, ENPP2, EPB41L1, EPHB1, EPHB2, EPHX3, EPOP, EPSTI1, ERCC6L, ERFL, ERLIN2, ERRFI1, ERVW-1, ESAM, ESM1, ESPL1, ESPNL, ETV6, ETV7, EVPL, F2RL1, F2RL2, F2RL3, FABP4, FADS2, FAH, FAM110A, FAM110B, FAM111B, FAM124A, FAM13C, FAM180A, FAM20B, FAM20C, FAM227A, FAM241A, FAM43A, FANCD2, FANCE, FAT3, FBLN1, FBLN2, FBXO2, FBXO32, FBXO36, FBXO6, FCGBP, FCRLA, FGD4, FGF10, FGF5, FGF7, FGFR3, FGL2, FHDC1, FHL2, FHOD3, FIBCD1, FILIP1L, FKBP5, FLNC, FLOT1, FLT1, FLT4, FMNL1, FMO3, FMOD, FNDC5, FOXA2, FOXD1, FOXM1, FOXQ1, FOXS1, FPR1, FRAS1, FRMD5, FRMD8, FRMPD4, FRY, FST, FSTL3, FTCDNL1, FUCA1, FYN, FZD4, FZD8, G0S2, GAB1, GABBR2, GABRB1, GABRB3, GABRQ, GABRR2, GAD1, GALM, GALNT15, GALNT16, GALNT3, GALNT6, GALNT9, GAMT, GAREM1, GAS2L3, GAS7, GBP1, GBP2, GBP3, GBP4, GBP5, GCH1, GCNT4, GDF11, GDF15, GDF5, GDNF, GDPD2, GET1, GFPT2, GGT5, GGTLC2, GIMAP2, GINS2, GINS3, GINS4, GJA3, GJD3, GLIPR1, GLIPR2, GLIS3, GLYATL1, GMPR, GNA15, GNG3, GPAT3, GPC4, GPD1L, GPNMB, GPR85, GPRASP2, GPRC5B, GRB10, GREM2, GRIP2, GRK5, GRN, GRPR, GTPBP1, GTPBP2, GTSE1, GUCY1A1, GUCY1A2, GYG2, H1-0, H2AC6, H2AX, H2BC21, H2BC5, H3-7, HAPLN3, HAS1, HBP1, HDAC9, HECA, HELZ2, HERC4, HERC5, HERC6, HES1, HES4, HEXA, HEXD, HEY1, HEYL, HID1, HIP1R, HIPK2, HIRIP3, HIVEP1, HIVEP3, HJURP, HK2, HKDC1, HLA-A, HLA-B, HLA-C, HLA-DRA, HLA-E, HLA-F, HMGA1, HMGB2, HMGCS1, HMMR, HOXA2, HOXA3, HOXA5, HOXA7, HOXB9, HRH1, HROB, HSD17B2, HSPA12A, HSPA2, HSPA4L, HSPB6, HTRA3, HYDIN, ICAM1, ID3, IDO1, IER3, IFI16, IFI27, IFI35, IFI44, IFI44L, IFI6, IFIH1, IFIT1, IFIT2, IFIT3, IFIT5, IFITM1, IFITM2, IFITM3, IFNB1, IFNE, IFNGR1, IGDCC4, IGF2, IGFBP1, IGFBP2, IGFBP3, IGFBP6, IGFBP7, IGFBPL1, IGSF9B, IHO1, IL12RB1, IL15RA, IL16, IL17RE, IL18BP, IL18R1, IL1B, IL1R1, IL1RAP, IL21R, IL23A, IL24, IL32, IL4I1, IL6, IL6R, ILDR2, INHBA, INHBB, INMT, INSC, INSIG1, INSYN2B, IQGAP3, IQSEC3, IRAG1, IRAK2, IRF1, IRF2, IRF7, IRF9, IRX5, ISG15, ISG20, ISLR, ITGA1, ITGA10, ITGA11, ITGA2, ITGA4, ITGA5, ITGA6, ITGA7, ITGA8, ITGAE, ITGB3, ITGB4, ITGB8, ITGBL1, ITIH3, ITIH5, ITM2B, ITPR2, ITPRIPL1, JADE1, JAG1, JAG2, JAK2, JARID2, JCHAIN, JUNB, KAZN, KCNE4, KCNG1, KCNH2, KCNH5, KCNJ15, KCNK2, KCNMA1, KCNS3, KCNT2, KCNU1, KCTD15, KDM3A, KDM5B, KHDRBS3, KIAA1755, KIF14, KIF18B, KIF20A, KIF21B, KIF22, KIF26B, KIF2C, KIRREL3, KIT, KITLG, KLF4, KLF7, KLF9, KLHDC7B, KLHL13, KLHL24, KLHL27, KLHL3, KLHL33, KLHL38, KLHL4, KNL1, KPRP, KRT18, KRT3, KRT34, KRT4, KRT7, KRT79, KRT8, KRT80, KRT81, KRT86, KRTAP1-5, KRTAP4-12, L1CAM, LACC1, LACTB2, LAG3, LAMB1, LAMB3, LAMC2, LAP3, LAPTM5, LCP1, LGALS3BP, LGALS9, LGMN, LIFR, LIMCH1, LIMD2, LIPA, LIPG, LIPH, LMCD1, LMNB1, LMNB2, LMO2, LOC102723996, LOC102724200, LOC400499, LOC728743, LOX, LOXL2, LOXL3, LPAR1, LPAR3, LRATD2, LRRC32, LRRC4, LRRC61, LRRK2, LRRN3, LRRN4CL, LRRTM2, LSAMP, LSM4, LSP1, LTB4R, LUM, LY6E, LY75, LYPD3, LYST, LZTFL1, MACIR, MAD1L1, MAFB, MAFK, MAG, MAMSTR, MAOB, MAP2K6, MAP3K1, MAP3K20, MAP3K21, MAP3K8, MAPK15, MAPK8IP2, MARCHF3, MATN2, MBP, MCC, MCF2L, MCHR1, MCM2, MCM5, MCM6, MDGA1, MECOM, MEDAG, MEGF6, MEI1, MEIS1, MELTF, MERTK, MEST, MET, MFAP2, MFAP3L, MFSD12, MGAT4A, MGST2, MICB, MID1, MID2, MINAR1, MISP, MKX, MLKL, MLLT3, MLPH, MME, MMP11, MMP12, MMP14, MMP23B, MMP28, MOCOS, MOCS1, MOV10L1, MOXD1, MPP1, MPV17L, MPZL3, MRPS24, MSC, MSLN, MST1R, MSX2, MT1A, MT1E, MT1G, MT1M, MT2A, MTARC1, MTURN, MUC5AC, MUC5B, MX1, MX2, MXD1, MXD3, MXI1, MXRA5, MYBL1, MYBPH, MYD88, MYEF2, MYEOV, MYH11, MYO1D, MYO1F, MYO5C, MYOC, MYPN, N4BP1, N4BP2L1, NAALADL2, NALCN, NAMPT, NCAM2, NCAPD2, NCAPG2, NCEH1, NCF2, NCKAP5, NCOA7, NDNF, NDP, NDRG1, NDUFAF8, NEFL, NEGR1, NEIL3, NEK10, NEK2, NEURL1B, NEURL3, NFATC2, NFIB, NFIL3, NFKBIA, NFKBIZ, NGF, NGFR, NHLRC4, NID1, NIPAL1, NKD1, NKX3-2, NLGN3, NLN, NLRC5, NLRP2, NMI, NMUR1, NOCT, NOD2, NOTCH3, NOTUM, NOX4, NPAS2, NPC2, NPR3, NPTX1, NPY4R, NR3C2, NR4A1, NRARP, NRGN, NRIP3, NRK, NRXN3, NSD2, NT5DC2, NTM, NTN4, NTNG1, NTNG2, NTSR1, NUAK2, NUDT1, NUDT11, NUF2, NXPH4, OAS1, OAS2, OAS3, OASL, ODC1, OLFM2, OLFML2B, OMG, OPTN, OSBP2, OTUD1, OTULINL, OXCT1, OXCT2, OXTR, P2RX6, P2RY11, P2RY2, P3H1, P4HA1, P4HA2, P4HA3, PAG1, PALM, PALM3, PALMD, PAMR1, PAPPA, PAPPA2, PAQR6, PARD6B, PARP10, PARP12, PARP14, PARP9, PATL1, PATL2, PBK, PBX1, PCBD2, PCDH1, PCDHA6, PCK2, PCLAF, PCOLCE2, PCSK1N, PCSK5, PCSK9, PDE10A, PDE1A, PDE1C, PDE5A, PDGFA, PDGFRB, PDGFRL, PDIA5, PDZD2, PECAM1, PEG10, PELI1, PEX5L, PFKFB3, PFKFB4, PGGHG, PGM2L1, PGM5, PHF11, PHOSPHO1, PI16, PIEZO2, PIF1, PIK3AP1, PIK3R3, PIMREG, PIP5KL1, PIWIL4, PKD1L2, PKDCC, PKIA, PKIB, PKMYT1, PKNOX2, PKP2, PLA2G4C, PLA2G5, PLAAT2, PLAAT4, PLAC8, PLAT, PLCH2, PLCL1, PLCXD1, PLCXD2, PLCXD3, PLD1, PLEKHA6, PLEKHA7, PLEKHG1, PLEKHH1, PLK1, PLOD1, PLOD2, PLPP4, PLPPR4, PLSCR1, PLSCR4, PLXDC1, PLXDC2, PLXNA4, PLXNC1, PM20D2, PMAIP1, PMEPA1, PML, PNMA2, PNPLA5, PNPT1, PNRC1, POC1A, PODN, PODXL, POGLUT2, POLQ, POLR1E, POLR2L, POLR3G, POPDC1, POSTN, POU2F2, PPAN, PPARGC1A, PPFIA3, PPFIA4, PPIC, PPM1K, PPM1L, PPP1R13L, PPP1R3G, PPP2R2B, PPP2R2C, PRCD, PRDM1, PRDM8, PRELP, PRICKLE1, PRKCA, PRKD2, PRKG1, PRKG2, PRMT2IP, PRR11, PRR16, PRR19, PRR5, PRR5L, PRRG4, PRRX1, PRSS12, PRSS22, PRSS23, PRUNE2, PSAT1, PSG1, PSG5, PSMB8, PSMB9, PSORS1C1, PSRC1, PSTPIP1, PTCH2, PTCHD4, PTGER4, PTGES, PTGIR, PTGS2, PTPN6, PTPRE, PTTG1, QPRT, QRICH2, RAB20, RAB27B, RAB3A, RAB3B, RACGAP1, RADX, RALGPS2, RAMP1, RANBP3L, RANGAP1, RAPGEF4, RAPGEF5, RARB, RARRES2, RASA4B, RASGRF1, RASL11A, RASL12, RCSD1, RDH5, REC8, REEP2, RELB, RENBP, REPS2, RERG, REXO5, RFLNB, RFTN2, RGS20, RGS5, RHBDF2, RHEBL1, RHPN1, RIBC2, RICTOR, RIGI, RIN1, RIN2, RINL, RIPOR3, RNF122, RNF13, RNF144A, RNF149, RNF19B, RNF213, RNF224, RNF39, RNFT2, ROBO4, RORA, RPH3AL, RPL39L, RPP25, RPS6KA2, RPS6KA6, RPSA, RRAD, RRM2, RSAD2, RSPO3, RTN4R, RTP4, RTTN, S100A3, S1PR5, SACK1A, SACK1D, SALL1, SALL4, SAMD10, SAMD11, SAMD9, SAMD9L, SAMHD1, SAPCD2, SAT1, SBSN, SCD, SCG2, SCML2, SCN2B, SCN5A, SCN7A, SCN9A, SCO2, SCX, SDC1, SDC2, SECTM1, SELENOP, SEMA3C, SEMA3D, SEMA6B, SERPINA1, SERPINB2, SERPINB9, SERPINE2, SERPING1, SERPINH1, SERPINI1, SERTAD2, SEZ6L2, SFN, SFRP1, SFRP4, SGO2, SH2D4A, SH2D5, SH3KBP1, SHANK2, SHANK3, SHC2, SHC4, SHCBP1, SHFL, SHTN1, SIDT1, SIGLEC15, SIK1, SIX2, SKA1, SLAMF7, SLC14A1, SLC15A3, SLC15A4, SLC16A13, SLC16A14, SLC16A2, SLC16A6, SLC1A4, SLC1A7, SLC25A10, SLC25A28, SLC25A34, SLC29A3, SLC2A1, SLC2A13, SLC2A4RG, SLC2A6, SLC34A3, SLC37A1, SLC37A2, SLC39A8, SLC46A3, SLC4A11, SLC4A4, SLC4A8, SLC5A3, SLC67A1, SLC6A12, SLC6A15, SLC6A16, SLC6A6, SLC6A9, SLC7A14, SLC7A7, SLC8A2, SLCO5A1, SLFN12L, SLITRK6, SMAD1, SMOX, SMTNL1, SNAI1, SNAI2, SNAP25, SNCAIP, SNRNP25, SNTB2, SOD3, SORBS2, SORCS2, SORD, SORL1, SOX13, SOX4, SP100, SP110, SPAG4, SPAG5, SPANXB1, SPARC, SPARCL1, SPC24, SPC25, SPDEF, SPEG, SPHK1, SPINT2, SPNS2, SPOCK1, SPON2, SPRY1, SPTBN2, SPTBN4, SPTBN5, SQOR, SRR, SSTR1, SSTR2, SSX2IP, ST3GAL5, STARD10, STARD4, STARD8, STAT1, STAT2, STC1, STEAP1, STEAP1B, STEAP2, STK38L, STMN1, STX1B, STX3, STXBP2, STXBP6, SULF1, SULT1C4, SUSD2, SUSD6, SUV39H1, SVEP1, SVIP, SYBU, SYN1, SYNM, SYT1, SYT7, TACC2, TACC3, TACSTD2, TAF4B, TAF9B, TAGLN3, TAP1, TAP2, TAPBP, TBC1D8, TBCEL, TBX1, TCEANC2, TCF7, TCF7L1, TCIM, TCN2, TDRD7, TEK, TENM3, TENT5A, TES, TESMIN, TET2, TFAP2A, TFAP2C, TG, TGFA, TGFB1, TGFB2, TGFB3, TGFBI, TGIF2, THBD, THBS2, THEMIS2, TIAM1, TIMP4, TIPE1, TK1, TLN2, TLR3, TM4SF1, TMC6, TMCO4, TMEM100, TMEM106C, TMEM130, TMEM132A, TMEM140, TMEM143, TMEM156, TMEM168, TMEM176A, TMEM176B, TMEM184A, TMEM217, TMEM229B, TMEM255A, TMEM26, TMEM268, TMEM273, TMEM37, TMEM45A, TMEM51, TMEM62, TMEM86A, TMEM92, TMSB15A, TMT1A, TMT1B, TNFAIP3, TNFAIP6, TNFRSF10D, TNFRSF11A, TNFRSF11B, TNFRSF18, TNFRSF1B, TNFRSF21, TNFRSF8, TNFRSF9, TNFSF10, TNFSF13B, TNFSF15, TNFSF18, TNFSF4, TNFSF9, TNIP1, TNK1, TNNT1, TNS4, TOP2A, TOP3B, TOX, TP53I11, TPD52, TPST2, TRANK1, TREH, TRHDE, TRIB1, TRIB3, TRIM14, TRIM21, TRIM22, TRIM36, TRIM38, TRIM47, TRIM5, TRIM55, TRIM69, TRIML2, TRIP13, TRMT9B, TRNP1, TROAP, TRPA1, TRPC4, TSC22D1, TSC22D3, TSFM, TSKU, TSPAN1, TSPAN11, TSPAN15, TSPAN8, TSPAN9, TSSK3, TTC21A, TTC39B, TTC9, TUBA1B, TXK, TXNIP, TXNRD1, TYMP, TYMS, TYRP1, UBA7, UBE2L6, UBE2S, UCN2, UGT8, UHRF1, ULBP3, UNC13A, UNC13D, UNC5B, UNC5C, UNC5CL, UNC93B1, USP18, USP43, VAMP8, VASH2, VCAM1, VEGFA, VGF, VGLL3, VLDLR, VPS37D, VSTM2L, VSTM4, VWA7, WARS1, WDR62, WDR76, WHRN, WIPI1, WNK3, WNK4, WNT16, WNT5A, WSCD1, WWC1, XAF1, XBP1, XIRP1, XKR5, YPEL2, ZBTB20, ZBTB21, ZBTB32, ZBTB46, ZBTB5, ZC3H12A, ZC3HAV1, ZDHHC23, ZFP92, ZFPM1, ZHX2, ZIC2, ZMYND15, ZNF114, ZNF165, ZNF217, ZNF350, ZNF385A, ZNF391, ZNF460, ZNF467, ZNF469, ZNF474, ZNF503, ZNF624, ZNF704, ZNF730, ZNF836, ZNFX1, ZSWIM5

Column: NIHMS2135134-supplement-supplemental_dataset_1.xlsx-Dataset_S1-Unnamed_25
Genes (1611): ABCA1, ABCA3, ABCA8, ABCC3, ABI3BP, ABTB3, ACKR4, ACO1, ACP3, ACP5, ACSL5, ACSS1, ACTA2, ACTC1, ACTN2, ACTR3B, ADA, ADAM19, ADAM8, ADAMTS1, ADAMTS10, ADAMTS12, ADAMTS14, ADAMTS15, ADAMTS2, ADAMTS4, ADAMTS8, ADAMTSL1, ADAMTSL2, ADAP1, ADAR, ADCY7, ADGRD1, ADGRF1, ADGRF5, ADGRG1, ADM2, ADRB2, AFAP1L2, AGRN, AHR, AIRE, AK4, AKR1B1, AKR1B10, AKR1C1, ALDH1A1, ALDH1L2, ALDH2, ALDOC, ALK, ALPK2, ALPK3, ALPL, AMH, AMOT, AMPD3, ANGPT1, ANGPT2, ANGPTL1, ANGPTL2, ANGPTL4, ANGPTL6, ANK1, ANKRD1, ANKRD13A, ANKRD18B, ANKRD35, ANKRD36, ANLN, ANOS1, ANXA3, ANXA8, AOX1, AP1M2, APBB1IP, APCDD1, APOBEC3B, APOBEC3F, APOBEC3G, APOE, APOL1, APOL2, APOL3, APOL6, AREG, ARFGEF3, ARHGAP11A, ARHGAP22, ARHGAP24, ARHGAP26, ARHGAP27, ARHGAP32, ARHGAP33, ARHGAP40, ARHGAP42, ARHGEF16, ARHGEF26, ARHGEF39, ARID5A, ARL5B, ARPC1A, ARRDC2, ASB1, ASIC3, ASPHD2, ASPM, ASPN, ATF3, ATP2A3, ATP2B4, ATP6V0E2, ATP7B, ATP8B1, ATPSCKMT, ATXN1, AURKA, AVIL, AXIN2, AZIN2, B2M, B3GALT1, B3GNT5, B4GALT5, BAALC, BACH2, BAMBI, BATF2, BBC3, BCL2L11, BCL2L2-PABPN1, BCL7A, BDKRB2, BEND4, BEND6, BEX1, BEX2, BEX4, BGN, BHLHE40, BICD1, BIRC5, BLM, BLZF1, BMAL1, BMAL2, BMF, BMP1, BMP2, BMP8A, BOC, BPGM, BRI3BP, BST2, BTN3A1, BTN3A2, BTN3A3, BUB1, BUB1B, C11orf96, C12orf56, C1QTNF1, C1QTNF2, C1QTNF6, C1R, C1S, C1orf21, C2, C21orf91, C2CD2, C3, C3orf80, C5, C8orf34, C8orf88, CA9, CACNA1H, CACNA2D3, CACNG7, CADPS, CALB2, CALHM5, CAMK1D, CAMKK1, CAND2, CAPN3, CASP7, CASS4, CASTOR2, CBLB, CBS, CBX5, CCBE1, CCDC102B, CCDC117, CCDC120, CCDC141, CCDC152, CCDC154, CCDC171, CCDC18, CCDC194, CCDC68, CCDC85B, CCDC85C, CCL2, CCL26, CCL28, CCL5, CCN2, CCN4, CCNB1, CCNB2, CCND2, CCNJL, CCNO, CCR1, CCRL2, CD14, CD163L1, CD226, CD276, CD40, CD44, CD58, CD7, CD74, CD82, CDA, CDC20, CDC25C, CDCA2, CDCA3, CDCA7, CDCA8, CDH24, CDH4, CDK15, CDK18, CDKN2B, CDKN3, CDON, CDX1, CEACAM1, CEBPB, CELF2, CELSR1, CELSR3, CEND1, CENPA, CENPE, CENPF, CENPH, CENPI, CENPM, CENPW, CEP55, CERK, CFAP263, CFAP44, CFB, CFH, CFLAR, CH25H, CHAC1, CHAF1B, CHDH, CHI3L1, CHI3L2, CHN1, CHRD, CHRNA1, CHST15, CHSY1, CHTF18, CIMAP1B, CIROP, CIT, CKAP2, CKAP2L, CKMT2, CLDN1, CLDN11, CLDN7, CLEC3B, CLGN, CLMB, CMKLR2, CMPK2, CNKSR3, CNN1, CNNM2, CNRIP1, CNTNAP3, COL11A2, COL14A1, COL15A1, COL17A1, COL18A1, COL1A1, COL1A2, COL3A1, COL4A1, COL4A2, COL5A1, COL5A2, COL5A3, COL6A1, COL6A2, COL6A3, COL7A1, COL8A2, COLEC10, COQ2, CORIN, CORO2A, CORO2B, COTL1, COXFA4L2, CPE, CPNE7, CPQ, CPZ, CRACD, CRACR2B, CREB3L1, CREBRF, CRISPLD2, CRYL1, CSF2, CSF2RA, CSRNP1, CST1, CST4, CST7, CTHRC1, CTNNAL1, CTRB1, CTRB2, CTSS, CXCL1, CXCL10, CXCL11, CXCL12, CXCL16, CXCL2, CXCL3, CXCL5, CXCL6, CXCL8, CXCR4, CYGB, CYP26B1, CYSTM1, CYTH3, DAB2IP, DACT1, DBNDD1, DCLK1, DDIT3, DDIT4, DDIT4L, DDR1, DDX60, DDX60L, DEPDC1, DERA, DHFR, DHRS11, DHRS3, DHX58, DIAPH3, DIO2, DIPK1B, DISC1, DISP2, DISP3, DLGAP5, DLL1, DLL4, DMBT1, DMC1, DMKN, DNAH2, DNAJB9, DNAJC6, DNASE2, DOCK9, DOK3, DOK5, DPF3, DPH6, DPP4, DPY19L2, DRAP1, DRAXIN, DSEL, DSG2, DSP, DTNB, DTX3L, DTX4, DTYMK, DUSP16, DUSP2, DUSP4, DUSP8, DYRK2, DYSF, E2F2, E2F8, EBF4, EBI3, EDN1, EDNRA, EDNRB, EEPD1, EFNB3, EGFL7, EGR2, EHF, EIF2AK2, ELF1, ELFN1, ELN, ELOVL7, EME1, EMP2, ENPP1, ENPP2, EPB41L1, EPHB1, EPHB2, EPHX3, EPOP, EPSTI1, ERCC6L, ERFL, ERLIN2, ERRFI1, ERVW-1, ESAM, ESM1, ESPL1, ESPNL, ETV6, ETV7, EVPL, F2RL1, F2RL2, F2RL3, FABP4, FADS2, FAH, FAM110A, FAM110B, FAM111B, FAM124A, FAM13C, FAM180A, FAM20B, FAM20C, FAM227A, FAM241A, FAM43A, FANCD2, FANCE, FAT3, FBLN1, FBLN2, FBXO2, FBXO32, FBXO36, FBXO6, FCGBP, FCRLA, FGD4, FGF10, FGF5, FGF7, FGFR3, FGL2, FHDC1, FHL2, FHOD3, FIBCD1, FILIP1L, FKBP5, FLNC, FLOT1, FLT1, FLT4, FMNL1, FMO3, FMOD, FNDC5, FOXA2, FOXD1, FOXM1, FOXQ1, FOXS1, FPR1, FRAS1, FRMD5, FRMD8, FRMPD4, FRY, FST, FSTL3, FTCDNL1, FUCA1, FYN, FZD4, FZD8, G0S2, GAB1, GABBR2, GABRB1, GABRB3, GABRQ, GABRR2, GAD1, GALM, GALNT15, GALNT16, GALNT3, GALNT6, GALNT9, GAMT, GAREM1, GAS2L3, GAS7, GBP1, GBP2, GBP3, GBP4, GBP5, GCH1, GCNT4, GDF11, GDF15, GDF5, GDNF, GDPD2, GET1, GFPT2, GGT5, GGTLC2, GIMAP2, GINS2, GINS3, GINS4, GJA3, GJD3, GLIPR1, GLIPR2, GLIS3, GLYATL1, GMPR, GNA15, GNG3, GPAT3, GPC4, GPD1L, GPNMB, GPR85, GPRASP2, GPRC5B, GRB10, GREM2, GRIP2, GRK5, GRN, GRPR, GTPBP1, GTPBP2, GTSE1, GUCY1A1, GUCY1A2, GYG2, H1-0, H2AC6, H2AX, H2BC21, H2BC5, H3-7, HAPLN3, HAS1, HBP1, HDAC9, HECA, HELZ2, HERC4, HERC5, HERC6, HES1, HES4, HEXA, HEXD, HEY1, HEYL, HID1, HIP1R, HIPK2, HIRIP3, HIVEP1, HIVEP3, HJURP, HK2, HKDC1, HLA-A, HLA-B, HLA-C, HLA-DRA, HLA-E, HLA-F, HMGA1, HMGB2, HMGCS1, HMMR, HOXA2, HOXA3, HOXA5, HOXA7, HOXB9, HRH1, HROB, HSD17B2, HSPA12A, HSPA2, HSPA4L, HSPB6, HTRA3, HYDIN, ICAM1, ID3, IDO1, IER3, IFI16, IFI27, IFI35, IFI44, IFI44L, IFI6, IFIH1, IFIT1, IFIT2, IFIT3, IFIT5, IFITM1, IFITM2, IFITM3, IFNB1, IFNE, IFNGR1, IGDCC4, IGF2, IGFBP1, IGFBP2, IGFBP3, IGFBP6, IGFBP7, IGFBPL1, IGSF9B, IHO1, IL12RB1, IL15RA, IL16, IL17RE, IL18BP, IL18R1, IL1B, IL1R1, IL1RAP, IL21R, IL23A, IL24, IL32, IL4I1, IL6, IL6R, ILDR2, INHBA, INHBB, INMT, INSC, INSIG1, INSYN2B, IQGAP3, IQSEC3, IRAG1, IRAK2, IRF1, IRF2, IRF7, IRF9, IRX5, ISG15, ISG20, ISLR, ITGA1, ITGA10, ITGA11, ITGA2, ITGA4, ITGA5, ITGA6, ITGA7, ITGA8, ITGAE, ITGB3, ITGB4, ITGB8, ITGBL1, ITIH3, ITIH5, ITM2B, ITPR2, ITPRIPL1, JADE1, JAG1, JAG2, JAK2, JARID2, JCHAIN, JUNB, KAZN, KCNE4, KCNG1, KCNH2, KCNH5, KCNJ15, KCNK2, KCNMA1, KCNS3, KCNT2, KCNU1, KCTD15, KDM3A, KDM5B, KHDRBS3, KIAA1755, KIF14, KIF18B, KIF20A, KIF21B, KIF22, KIF26B, KIF2C, KIRREL3, KIT, KITLG, KLF4, KLF7, KLF9, KLHDC7B, KLHL13, KLHL23, KLHL24, KLHL27, KLHL3, KLHL33, KLHL38, KLHL4, KNL1, KPRP, KRT18, KRT3, KRT34, KRT4, KRT7, KRT79, KRT8, KRT80, KRT81, KRT86, KRTAP1-5, KRTAP4-12, L1CAM, LACC1, LACTB2, LAG3, LAMB1, LAMB3, LAMC2, LAP3, LAPTM5, LCP1, LGALS3BP, LGALS9, LGMN, LIFR, LIMCH1, LIMD2, LIPA, LIPG, LIPH, LMCD1, LMNB1, LMNB2, LMO2, LOC102723996, LOC102724200, LOC400499, LOC728743, LOX, LOXL2, LOXL3, LPAR1, LPAR3, LRATD2, LRRC32, LRRC4, LRRC61, LRRK2, LRRN3, LRRN4CL, LRRTM2, LSAMP, LSM4, LSP1, LTB4R, LUM, LY6E, LY75, LYPD3, LYST, LZTFL1, MACIR, MAD1L1, MAFB, MAFK, MAG, MAMSTR, MAOB, MAP2K6, MAP3K1, MAP3K20, MAP3K21, MAP3K8, MAPK15, MAPK8IP2, MARCHF3, MATN2, MBP, MCC, MCF2L, MCHR1, MCM2, MCM5, MCM6, MDGA1, MECOM, MEDAG, MEGF6, MEI1, MEIS1, MELTF, MERTK, MEST, MET, MFAP2, MFAP3L, MFSD12, MGAT4A, MGST2, MICB, MID1, MID2, MINAR1, MISP, MKX, MLKL, MLLT3, MLPH, MME, MMP11, MMP12, MMP14, MMP23B, MMP28, MOCOS, MOCS1, MOV10L1, MOXD1, MPP1, MPV17L, MPZL3, MRPS24, MSC, MSLN, MST1R, MSX2, MT1A, MT1E, MT1G, MT1M, MT2A, MTARC1, MTURN, MUC5AC, MUC5B, MX1, MX2, MXD1, MXD3, MXI1, MXRA5, MYBL1, MYBPH, MYD88, MYEF2, MYEOV, MYH11, MYO1D, MYO1F, MYO5C, MYOC, MYPN, N4BP1, N4BP2L1, NAALADL2, NALCN, NAMPT, NCAM2, NCAPD2, NCAPG2, NCEH1, NCF2, NCKAP5, NCOA7, NDNF, NDP, NDRG1, NDUFAF8, NEFL, NEGR1, NEIL3, NEK10, NEK2, NEURL1B, NEURL3, NFATC2, NFIB, NFIL3, NFKBIA, NFKBIZ, NGF, NGFR, NHLRC4, NID1, NIPAL1, NKD1, NKX3-2, NLGN3, NLN, NLRC5, NLRP2, NMI, NMUR1, NOCT, NOD2, NOTCH3, NOTUM, NOX4, NOX5, NPAS2, NPC2, NPR3, NPTX1, NPY4R, NR3C2, NR4A1, NRARP, NRGN, NRIP3, NRK, NRXN3, NSD2, NT5DC2, NTM, NTN4, NTNG1, NTNG2, NTSR1, NUAK2, NUDT1, NUDT11, NUF2, NXPH4, OAS1, OAS2, OAS3, OASL, ODC1, OLFM2, OLFML2B, OMG, OPTN, OSBP2, OTUD1, OTULINL, OXCT1, OXCT2, OXTR, P2RX6, P2RY11, P2RY2, P3H1, P4HA1, P4HA2, P4HA3, PAG1, PALM, PALM3, PALMD, PAMR1, PAPPA, PAPPA2, PAQR6, PARD6B, PARP10, PARP12, PARP14, PARP9, PATL1, PATL2, PBK, PBX1, PCBD2, PCDH1, PCDHA6, PCK2, PCLAF, PCOLCE2, PCSK1N, PCSK5, PCSK9, PDE10A, PDE1A, PDE1C, PDE5A, PDGFA, PDGFRB, PDGFRL, PDIA5, PDZD2, PECAM1, PEG10, PELI1, PEX5L, PFKFB3, PFKFB4, PGGHG, PGM2L1, PGM5, PHF11, PHOSPHO1, PI16, PIEZO2, PIF1, PIK3AP1, PIK3R3, PIMREG, PIP5KL1, PIWIL4, PKD1L2, PKDCC, PKIA, PKIB, PKMYT1, PKNOX2, PKP2, PLA2G4C, PLA2G5, PLAAT2, PLAAT4, PLAC8, PLAT, PLCH2, PLCL1, PLCXD1, PLCXD2, PLCXD3, PLD1, PLEKHA6, PLEKHA7, PLEKHG1, PLEKHH1, PLK1, PLOD1, PLOD2, PLPP4, PLPPR4, PLSCR1, PLSCR4, PLXDC1, PLXDC2, PLXNA4, PLXNC1, PM20D2, PMAIP1, PMEPA1, PML, PNMA2, PNPLA5, PNPT1, PNRC1, POC1A, PODN, PODXL, POGLUT2, POLQ, POLR1E, POLR2L, POLR3G, POPDC1, POSTN, POU2F2, PPAN, PPARGC1A, PPFIA3, PPFIA4, PPIC, PPM1K, PPM1L, PPP1R13L, PPP1R3G, PPP2R2B, PPP2R2C, PRCD, PRDM1, PRDM8, PRELP, PRICKLE1, PRKCA, PRKD2, PRKG1, PRKG2, PRMT2IP, PRR11, PRR16, PRR19, PRR5, PRR5L, PRRG4, PRRX1, PRSS12, PRSS22, PRSS23, PRUNE2, PSAT1, PSG1, PSG5, PSMB8, PSMB9, PSORS1C1, PSRC1, PSTPIP1, PTCH2, PTCHD4, PTGER4, PTGES, PTGIR, PTGS2, PTPN6, PTPRE, PTTG1, QPRT, QRICH2, RAB20, RAB27B, RAB3A, RAB3B, RACGAP1, RADX, RALGPS2, RAMP1, RANBP3L, RANGAP1, RAPGEF4, RAPGEF5, RARB, RARRES2, RASA4, RASGRF1, RASL11A, RASL12, RCSD1, RDH5, REC8, REEP2, RELB, RENBP, REPS2, RERG, REXO5, RFLNB, RFTN2, RGS20, RGS5, RHBDF2, RHEBL1, RHPN1, RIBC2, RICTOR, RIGI, RIN1, RIN2, RINL, RIPOR3, RNF122, RNF13, RNF144A, RNF149, RNF19B, RNF213, RNF224, RNF39, RNFT2, ROBO4, RORA, RPH3AL, RPL39L, RPP25, RPS6KA2, RPS6KA6, RPSA, RRAD, RRM2, RSAD2, RSPO3, RTN4R, RTP4, RTTN, S100A3, S1PR5, SACK1A, SACK1D, SALL1, SALL4, SAMD10, SAMD11, SAMD9, SAMD9L, SAMHD1, SAPCD2, SAT1, SBSN, SCD, SCG2, SCML2, SCN2B, SCN5A, SCN7A, SCN9A, SCO2, SCX, SDC1, SDC2, SECTM1, SELENOP, SEMA3C, SEMA3D, SEMA6B, SERPINA1, SERPINB2, SERPINB9, SERPINE2, SERPING1, SERPINH1, SERPINI1, SERTAD2, SEZ6L2, SFN, SFRP1, SFRP4, SGO2, SH2D4A, SH2D5, SH3KBP1, SHANK2, SHANK3, SHC2, SHC4, SHCBP1, SHFL, SHTN1, SIDT1, SIGLEC15, SIK1, SIX2, SKA1, SLAMF7, SLC14A1, SLC15A3, SLC15A4, SLC16A13, SLC16A14, SLC16A2, SLC16A6, SLC1A4, SLC1A7, SLC25A10, SLC25A28, SLC25A34, SLC29A3, SLC2A1, SLC2A13, SLC2A4RG, SLC2A6, SLC34A3, SLC37A1, SLC37A2, SLC39A8, SLC46A3, SLC4A11, SLC4A4, SLC4A8, SLC5A3, SLC67A1, SLC6A12, SLC6A15, SLC6A16, SLC6A6, SLC6A9, SLC7A14, SLC7A7, SLC8A2, SLCO5A1, SLFN12L, SLITRK6, SMAD1, SMOX, SMTNL1, SNAI1, SNAI2, SNAP25, SNCAIP, SNRNP25, SNTB2, SOD3, SORBS2, SORCS2, SORD, SORL1, SOX13, SOX4, SP100, SP110, SPAG4, SPAG5, SPANXB1, SPARC, SPARCL1, SPC24, SPC25, SPDEF, SPEG, SPHK1, SPINT2, SPNS2, SPOCK1, SPON2, SPRY1, SPTBN2, SPTBN4, SPTBN5, SQOR, SRR, SSTR1, SSTR2, SSX2IP, ST3GAL5, STARD10, STARD4, STARD8, STAT1, STAT2, STC1, STEAP1, STEAP1B, STEAP2, STK38L, STMN1, STX1B, STX3, STXBP2, STXBP6, SULF1, SULT1C4, SUSD2, SUSD6, SUV39H1, SVEP1, SVIP, SYBU, SYN1, SYNM, SYT1, SYT7, TACC2, TACC3, TACSTD2, TAF4B, TAF9B, TAGLN3, TAP1, TAP2, TAPBP, TBC1D8, TBCEL, TBX1, TCEANC2, TCF7, TCF7L1, TCIM, TCN2, TDRD7, TEK, TENM3, TENT5A, TES, TESMIN, TET2, TFAP2A, TFAP2C, TG, TGFA, TGFB1, TGFB2, TGFB3, TGFBI, TGIF2, THBD, THBS2, THEMIS2, TIAM1, TIMP4, TIPE1, TK1, TLN2, TLR3, TM4SF1, TMC6, TMCO4, TMEM100, TMEM106C, TMEM130, TMEM132A, TMEM140, TMEM143, TMEM156, TMEM168, TMEM176A, TMEM176B, TMEM184A, TMEM217, TMEM229B, TMEM255A, TMEM26, TMEM268, TMEM273, TMEM37, TMEM45A, TMEM51, TMEM62, TMEM86A, TMEM92, TMSB15A, TMT1A, TMT1B, TNFAIP3, TNFAIP6, TNFRSF10D, TNFRSF11A, TNFRSF11B, TNFRSF18, TNFRSF1B, TNFRSF21, TNFRSF8, TNFRSF9, TNFSF10, TNFSF13B, TNFSF15, TNFSF18, TNFSF4, TNFSF9, TNIP1, TNK1, TNNT1, TNS4, TOP2A, TOP3B, TOX, TP53I11, TPD52, TPST2, TRANK1, TREH, TRHDE, TRIB1, TRIB3, TRIM14, TRIM21, TRIM22, TRIM36, TRIM38, TRIM47, TRIM5, TRIM55, TRIM69, TRIML2, TRIP13, TRMT9B, TRNP1, TROAP, TRPA1, TRPC4, TSC22D1, TSC22D3, TSFM, TSKU, TSPAN1, TSPAN11, TSPAN15, TSPAN8, TSPAN9, TSSK3, TTC21A, TTC39B, TTC9, TUBA1B, TXK, TXNIP, TXNRD1, TYMP, TYMS, TYRP1, UBA7, UBE2L6, UBE2S, UCN2, UGT8, UHRF1, ULBP3, UNC13A, UNC13D, UNC5B, UNC5C, UNC5CL, UNC93B1, USP18, USP43, VAMP8, VASH2, VCAM1, VEGFA, VGF, VGLL3, VLDLR, VPS37D, VSTM2L, VSTM4, VWA7, WARS1, WDR62, WDR76, WHRN, WIPI1, WNK3, WNK4, WNT16, WNT5A, WSCD1, WWC1, XAF1, XBP1, XIRP1, XKR5, YPEL2, ZBTB20, ZBTB21, ZBTB32, ZBTB46, ZBTB5, ZC3H12A, ZC3HAV1, ZDHHC23, ZFP92, ZFPM1, ZHX2, ZIC2, ZMYND15, ZNF114, ZNF165, ZNF217, ZNF350, ZNF385A, ZNF391, ZNF460, ZNF467, ZNF469, ZNF474, ZNF503, ZNF624, ZNF704, ZNF730, ZNF836, ZNFX1, ZSWIM5
